Paper: PMC9738253
Source: Rummagene, which extracts columns of genes from supplementary tables. Genes are given as human symbols even where the study used another organism, and not in the table's order.

Column: animals-12-03328.pdf-0-Gene_Name
Genes (8): AXIN1, CTNNB1, GAPDH, GSK3B, MYOD1, MYOG, PAX7, TNKS
